Paper: PMC12389471
Gene lists read by software from the paper's tables and supplementary files (Rummagene). Names were converted to human gene symbols, whatever the organism studied; row order is not kept.

Column: nutrients-17-02611.nxml-Table_1-Claudin
Genes (17): CLDN17, CLDN16, CLDN18, CLDN3, CLDN1, CLDN8, CLDN4, CLDN9, CLDN19, CLDN12, CLDN14, CLDN11, CLDN7, CLDN2, CLDN15, CLDN5, CLDN6

Column: nutrients-17-02611.nxml-Table_2-Claudin
Genes (13): CLDN5, CLDN8, CLDN4, CLDN1, CLDN6, CLDN17, CLDN11, CLDN9, CLDN7, CLDN10, CLDN18, CLDN2, CLDN3
